Paper: PMC3644282 (part 2 of 13)
Gene lists read by software from the paper's tables and supplementary files (Rummagene). Names were converted to human gene symbols, whatever the organism studied; row order is not kept.

Column: 1471-2164-14-110-S3.xls-Contextual_Gene_Set_Ref_Can-SMYD1
Caption: to immune systems, as the 10 most statistically significant annotations are listed in Table **3**  Additional file 3supplementary_data.xls, 3406K  Click here for file
Genes (146): ABCA3, ACTB, ADRA2C, AIG1, AKR1B1, ANKRD22, ANLN, ARHGAP6, ASCL2, BAALC, BATF, BCAP29, BRCA1, BTLA, C6, CA12, CACNA1B, CCNA2, CCT8, CDKN1A, CEP55, CGNL1, CLIP4, CMPK1, CMTM7, COL15A1, COP1, CPNE2, CPS1, CRYGD, CRYM, CUL5, CUX2, CXCL13, CXCR6, DAPK1, DCX, DDC, DEFA3, DLG4, DNAJC12, DNER, DNMT1, EGR4, ELL2, ENC1, ERBB2, ERH, EVI2A, EYA2, FAM107B, FAS, FASLG, FBXL4, FMOD, FRAS1, FSIP1, FUT3, GIMAP7, GNB5, GPR183, GPT2, GRB14, GSDMA, GTF3A, GZMA, HERC2, HLA-C, HNF1A, ID3, IFNA14, IFNGR1, IGF2BP1, IL21, IL4, INHBB, KCNK3, KRAS, KRT15, KRT6C, LAMB3, LDHAL6B, LDHB, LMTK2, LYPLAL1, MAF1, MARCKSL1, MARVELD1, MIS18BP1, MLANA, MRPL42, MT1H, MYH15, NAP1L1, NDN, NFYB, NGF, PANX3, PCK2, PCYT1A, PER2, PEX5L, PGRMC1, PIBF1, PLEKHF1, PON3, PRB1, PSTK, QTRT2, RBBP6, RBPJL, RNF31, ROBO3, RPL37, RPS24, SCYL3, SERPINA9, SKIC3, SLC18B1, SLC1A3, SLC25A10, SLC39A13, SLC66A2, SMIM29, SMR3A, SPDEF, SULT1C2, SULT1E1, SYNDIG1, TBCB, TBX5, TDG, TEC, TMEM259, TMEM260, TTC29, UBQLN1, UBXN4, UCMA, UCN2, UNC13C, WBP2, XPO1, ZAP70, ZBED2, ZNF267

Column: 1471-2164-14-110-S3.xls-Contextual_Gene_Set_Ref_Can-ENST00000341954
Caption: to immune systems, as the 10 most statistically significant annotations are listed in Table **3**  Additional file 3supplementary_data.xls, 3406K  Click here for file
Genes (132): ACAA2, ACE2, ACYP2, ADCY5, ADH5, AGFG1, ALDH2, APP, ARID1A, ASB9, ASCL1, ASPM, AURKA, C7orf33, CA6, CCDC88A, CCNE2, CDH6, CDH8, CDKN3, CEBPD, CLK1, COLEC11, CYTH3, DNASE1, DSG3, DUX4, ENTPD3, EPC1, EXPH5, F10, F13A1, FAM78A, FMR1, FOXA1, FOXF1, GALNTL5, GAS2, GET3, GLIS2, GNG4, GPR139, GRID1, GRK3, GSC2, H1-2, HIPK2, HK2, HOXA4, HOXD1, HRK, HSD17B1, HTR5A, HYDIN, IGF2BP1, IKBKE, IL3RA, INSL3, ITM2A, KCTD12, KCTD8, KIR2DL2, KRT24, LMO2, LRRN3, LRSAM1, MAN2C1, MELK, MGLL, MLANA, MNDA, MRC1, MTIF2, NMT2, NR1I2, NR2E1, OTC, PBRM1, PCTP, PHF3, PKM, PLCE1, PLEKHH1, POU2F2, PPP1R12C, PPP1R26, PPP4R4, PRB1, PRB3, PROCR, PRR4, PRUNE2, PTCHD1, PTH1R, RAB39B, RAPGEF2, RBBP6, RBFOX1, RBM15, RECQL, RFK, RGS2, RPS15A, RSBN1, SACK1D, SAP18, SFTPC, SH3YL1, SLC2A6, SLC41A1, SMPD3, SMU1, STXBP1, SYT4, TES, TFPI, TFPI2, THBS4, TNFRSF11B, TRIM24, TSPYL2, TYW1, UGT2B7, USP14, VGLL2, VLDLR, WIF1, ZAP70, ZBTB41, ZNF239, ZNF608, ZNF83

Column: 1471-2164-14-110-S3.xls-Contextual_Gene_Set_Ref_Can-OR8J3
Caption: to immune systems, as the 10 most statistically significant annotations are listed in Table **3**  Additional file 3supplementary_data.xls, 3406K  Click here for file
Genes (131): ABI3BP, ABTB3, ACAA2, ADRA2C, AMOTL2, BBC3, BCAP29, BRCA1, CA14, CACNA2D4, CACNG6, CBX1, CD163, CD320, CD74, CDC27, CELF5, CIMIP1, CKB, CLDN3, COQ8A, CRB1, CRTAC1, CRYAA, DDIT3, DPYSL4, DSTN, EFHD2, EID1, ELN, EXOC5, FAM171B, FOXA1, FOXO3, GALNT3, GCDH, GIMAP8, GLT6D1, GNLY, GRIN1, GSTP1, H2BC1, H3-3B, HLA-B, HLA-DMB, HLA-DQA1, HOXB13, HSCB, IDO1, IER2, IGFBP7, IL26, IMPACT, INSL4, KCNAB3, KCNJ9, KCNQ1, KIF20B, KLK12, KLK13, KNTC1, KPNA4, KRT15, KRT5, LAIR2, LGI4, LHX5, LMO2, LOXL2, LSM8, MAP2K5, MCOLN2, MOGAT2, MSH5, MSMB, MSN, MT1X, MYH7, NANP, NDUFB3, NEK2, NEURL1, NKX2-5, NPBWR1, NRIP1, NUDT1, OR2T8, OR5AK2, OR5D18, P3H2, PGAM1, PLGLB1, PLK3, PLPP1, PLXNB1, PPM1D, PPT2, PRKAR1A, PTK6, RABL6, RASSF2, RBBP9, RBPJL, RCN2, RGS20, RHOH, RIMS1, RPL39, RPL5, RUNX3, S100A14, SCGB1D2, SDC3, SEMA3B, SLC19A1, SLIT3, SMCO4, SMPX, SOX11, SPCS3, TAF1A, TGM3, TK1, TNNI3K, TTC39B, ZAP70, ZCWPW1, ZKSCAN8, ZNF268, ZNF711, ZZZ3

Column: 1471-2164-14-110-S3.xls-Contextual_Gene_Set_Ref_Can-LOC286297
Caption: to immune systems, as the 10 most statistically significant annotations are listed in Table **3**  Additional file 3supplementary_data.xls, 3406K  Click here for file
Genes (137): ABCA8, ANGPT2, AP1S3, ARMC8, ASGR2, ATCAY, ATOX1, ATP6V0A1, BATF, BAZ1A, BICD2, BIK, C14orf132, C1R, CABP1, CACNA1B, CAPN6, CBLN1, CDCA5, CDK10, CIMIP1, CLUL1, CMIP, CNN3, CXXC4, CYP1B1, DDI1, DERL2, DSP, DTX3, DUSP3, DVL2, EDF1, EFNB1, EHF, EIF3E, EMILIN3, ERBB2, EVI5L, F2RL1, FABP7, FBLN2, FOXA2, FXYD3, GLCE, GLIS2, GPR156, GRM4, GTF3C6, HBA1, HERC3, HID1, HLA-B, HLA-E, HPRT1, HRK, HSPA13, HSPA14, HUWE1, IFITM2, IGF2BP1, IGF2R, INF2, KCND1, KCNH4, KIF18A, LBX2, LCN12, LY6D, MAGEA3, MAGEC2, MAGEC3, MAP3K3, MFF, MIER1, MLC1, MRPL52, MSR1, MYH4, NAP1L2, NDUFB8, NEXN, NHLH1, NPC1, NRAP, OR5D18, PAGE5, PAK3, PCM1, PCTP, PDCD4, PDE2A, PDZD7, PFN2, PIR, PMM1, PMP22, PPP2R1A, PRKCA, PRSS2, PSMD14, QDPR, RABL2A, RAPGEF2, RAPH1, RARRES1, REG4, RFX2, RNF32, ROBO1, RPL17, RPS3A, RUVBL1, SAMD9, SERPINB11, SFN, SLC43A3, SMC6, SRC, SRSF1, SRSF3, ST3GAL6, TAF8, TEX11, THBS3, TIMP3, TLR7, TYR, UBQLN2, UPF3B, USP22, USP3, ZAP70, ZBTB20, ZBTB7B, ZNF516, ZNF607

Column: 1471-2164-14-110-S3.xls-Contextual_Gene_Set_Ref_Can-OR2T8
Caption: to immune systems, as the 10 most statistically significant annotations are listed in Table **3**  Additional file 3supplementary_data.xls, 3406K  Click here for file
Genes (131): ADGRL1, ADPGK, AP2A2, APP, ARL2BP, ASCL2, ATP4B, BAG2, BRCA1, C7orf33, CEP15, CMIP, COL13A1, COL6A2, COL7A1, COX6A2, COX7A1, CPA5, DSTYK, EEA1, ENSA, EVI5L, EYA2, FASLG, FGF14, FLT3LG, FLYWCH1, FOXQ1, FSIP1, GCNT3, GNB2, GPRC5B, GSTT4, H1-2, HOXA5, HOXD1, HOXD3, HPN, HSD17B1, HSD17B12, HTN3, IGF2BP1, IL15, IL18BP, KCTD18, KLHL6, KRT1, LARP4B, LTF, MAB21L1, MAGEA3, MAZ, MMP2, MS4A6A, MYEF2, MYT1, NELFB, NFATC1, NFE2, NHLH1, NHLRC2, NLGN1, NPBWR1, OASL, OR1J1, OR4C6, OR5T3, OSBP, OXCT1, PCDH8, PCDHB5, PDE6C, PECAM1, PER2, PKMYT1, PLAAT1, PLD3, PMM1, POM121, PRKAR1A, PRKG1, PRMT8, PSMD14, PWWP3B, PXK, RASGRP2, RB1, RBBP6, RBM27, RECK, RFC3, RNASET2, RNF32, RPRM, RPS29, RUVBL1, SBNO1, SCGB1A1, SCN5A, SEMA3A, SFRP2, SFTPC, SFTPD, SGCG, SKIC3, SKIC8, SLC39A8, SMARCAD1, SMPDL3A, SOX14, SPART, SPINK5, SPMIP4, STATH, STMN3, TAGAP, TDP2, TEKT2, TMEM44, TNNI3, TSSK2, TUBB6, UBOX5, UPK1B, WFDC13, XAGE3, ZAP70, ZDHHC22, ZNF268, ZSCAN26, ZZZ3

Column: 1471-2164-14-110-S3.xls-Contextual_Gene_Set_Ref_Can-SELPLG
Caption: to immune systems, as the 10 most statistically significant annotations are listed in Table **3**  Additional file 3supplementary_data.xls, 3406K  Click here for file
Genes (122): ACP5, ADD1, ANXA8, APBB1IP, APOA2, APOBEC3B, APOBEC3C, ARHGEF4, ATAD2, ATG3, AVPR1A, BCAP29, CADPS, CAND1, CARD14, CATSPER2, CCDC197, CCR8, CD1B, CD1D, CD2BP2, CD52, CDC14B, CNN2, COL13A1, CUL1, CYB5A, DAZAP1, DIDO1, DNAJC3, DOT1L, DYNC1H1, DZIP3, EEF1B2, EMCN, ENO1, FAM216A, FBXL16, FBXO5, FCRLA, FGF9, FOLR2, FOXA1, FSTL1, FZD4, FZD9, G3BP1, GABRB3, GALNT13, GALR3, GK, GMNN, GNB1, GNL2, GPR34, GPRASP1, GRID1, H4C13, HRAS, HSD3B2, HSPA13, HSPB2, IFIT5, KIAA1549, KIF12, KLHDC9, KRAS, KRT6B, KRTAP4-12, LDHAL6B, MCOLN2, MRPL13, MXI1, MZF1, NDUFAB1, NDUFS3, NLGN1, NLRP1, NR3C1, NR4A2, OR4K15, OR5D13, OSGEPL1, PAFAH2, PEX5, PHF3, PLB1, PLEKHA6, PLEKHB1, PLIN2, PLPP3, PMEL, POU2AF1, PPEF2, PPID, PREX1, PRSS50, PRUNE2, RAB11FIP5, RAB3D, RCN1, RORB, RPL22, SAA4, SCN2B, SERPINA9, SLC1A4, SLC22A11, SLC32A1, SLC71A1, SMARCAD1, SRRM2, SV2B, SYT3, TBC1D14, TEF, TNFRSF11B, TNNI3, ZAP70, ZNF23, ZNF268, ZP2

Column: 1471-2164-14-110-S3.xls-Contextual_Gene_Set_Ref_Can-GPR10
Caption: to immune systems, as the 10 most statistically significant annotations are listed in Table **3**  Additional file 3supplementary_data.xls, 3406K  Click here for file
Genes (123): ACP3, ACSL1, ALPI, ANKRD26, AP1M2, ARRDC2, BLZF1, BRCA1, C6, CCDC183, CCL4, CEBPG, CHRDL2, CHST9, COL6A1, CPNE5, CPSF3, CSRP3, CST4, CYP2F1, CYP3A7, DAB2, DAPK1, DDAH2, DDI1, DHFR, DIRAS3, DLX3, DMXL1, DNAJB6, DUT, DYNC1I1, DYNLRB2, EEF1A2, EIF2AK3, EPPK1, ERN2, ETAA1, EYA2, FGR, FLNA, FMR1NB, FOXA1, FTH1, GIMAP7, GIMAP8, GNAT1, GOLGA4, GRIN1, GSC2, HABP4, HLA-C, HOMER1, HOMER2, ICAM5, IER2, IFITM1, INHA, ITPR1, JUN, KIF3C, KLRF1, L3MBTL1, LCK, LCN9, LHFPL2, LMAN2, MAF1, MAGEA3, MCF2L, MCHR1, MED13, MLC1, MT1G, MT1X, NAA16, NDUFA1, NDUFAF7, NEK2, NPSA, NRP2, NRXN3, PA2G4, PER2, PIP4K2A, PKN2, PKP3, PLA2G4A, POLR1G, PPP3CA, PRKCSH, PTOV1, RAB2A, RAB32, RABL2A, RGS10, RHPN1, RPS15A, RPS19, RUNX3, RUVBL1, SELPLG, SGO2, SKIC3, SLC13A5, SLC22A23, SMARCAD1, SOX11, SRSF3, SSBP3, SSX7, ST3GAL6, SYN1, TENT5B, THG1L, TNFRSF11B, TRIM68, TSPAN10, TSPAN7, VAV1, ZNF268, ZSCAN20, ZWINT

Column: 1471-2164-14-110-S3.xls-Contextual_Gene_Set_Ref_Can-LOC63928
Caption: to immune systems, as the 10 most statistically significant annotations are listed in Table **3**  Additional file 3supplementary_data.xls, 3406K  Click here for file
Genes (135): AAMP, ABCA4, ABCD3, ACOT8, ACSL6, ADAM20, AIF1, ALK, ANG, ARHGEF4, ARSL, BAALC, BACH1, BAG6, BAZ1A, BDKRB2, BEX3, BRD3, BTNL8, C10orf95, CA6, CALM2, CALML5, CCM2L, CDC14A, CDCA5, CLEC1B, CLIC2, CLK1, CNOT3, CNTNAP1, COX8A, CPEB4, CRIM1, CRP, CXXC5, DCK, DSTYK, DZIP1L, DZIP3, ECHDC3, EPHA3, ETS1, F5, FGF22, FGF9, GDF10, GIMAP7, GNGT1, GPR143, GSTT4, GZMH, HAT1, HBS1L, HDAC2, HES1, HK2, HLA-B, HS6ST2, IGF2BP1, INPP5A, ITGB1BP1, KCNG2, KCNT1, KIFC1, KMO, KNTC1, KRT15, LAMA3, LOXL2, LY6G5C, MAGEA3, MAGED2, MAMDC2, MAN1A2, MEIS2, MFNG, MFRP, MMD, NMB, NMNAT2, NUDCD3, NUDT5, OGN, ORMDL1, OSER1, OSR1, PACSIN1, PAN2, PCP4, PDCL2, PIM1, PIR, PLEKHO2, PMM1, POGLUT3, PRKN, PROX1, PRPF39, PRSS50, PTPA, PXN, RBBP7, RFX2, RNF32, RPH3A, RPRD1A, RPS12, RRM1, RSRP1, SCRN1, SEC23A, SERPIND1, SGCD, SLC25A24, SLC6A12, SMPD3, SNRK, SQOR, SRCAP, SRRM1, SRSF7, STX7, TBX3, TGM3, THBS3, TMSB10, TOP1, TRAF3IP3, TRAM2, TSPOAP1, VAMP8, XAGE3, ZDHHC19, ZNF267

Column: 1471-2164-14-110-S3.xls-Contextual_Gene_Set_Ref_Can-GNAZ
Caption: to immune systems, as the 10 most statistically significant annotations are listed in Table **3**  Additional file 3supplementary_data.xls, 3406K  Click here for file
Genes (121): ACAT2, ACTA1, ADAMTS15, AKAP12, ALAS2, ARHGAP29, ARHGEF6, ARL6IP5, ATCAY, ATP6V1C1, ATP9B, BAIAP2L2, BAZ1A, BBC3, BCL11A, BRCA1, BSCL2, CAPNS2, CD7, CDH22, CDY1B, CEACAM5, CMPK1, CMTM3, CNN2, COL6A2, CPS1, CRIM1, CRLF1, CTSB, CXCR6, DCXR, DERPC, DMXL1, DSN1, EIF3G, EPHB4, EYA2, FAHD1, FCRL5, FOXA1, FOXC1, FYB1, GABRA5, GDPD2, GNAT1, GNAZ, GREB1, GZMK, HECA, HGD, HLA-A, HLA-G, HSD17B1, HSD17B2, IGDCC3, INSM2, ITIH3, KCNJ13, KIAA1549, KLF5, KRAS, LACRT, LCN1, LILRA5, LMO2, LOXL2, MAGEA3, MANEA, MAOA, MEF2B, MRPS35, MT2A, MUC6, MYEF2, MYL2, NDST1, NEFL, NEUROG1, NGFR, NPDC1, NUDT10, OR2A7, PDIA4, PILRB, PLD3, PLEKHA6, PLEKHF1, PMAIP1, PMM1, PRB1, PTPA, RBM27, RBPJL, RGS13, RIOK3, RPL17, RPL36A, RTCA, RWDD3, SEC16B, SELENOW, SIAH1, SKIC3, SMO, SMPD3, SNX27, SUPT7L, TBX3, TGFBR3, TNFRSF11B, TNKS, TSPO, TSPYL5, WWC2, ZCCHC14, ZFP64, ZNF112, ZNF365, ZNF442, ZNF616

Column: 1471-2164-14-110-S3.xls-Contextual_Gene_Set_Ref_Can-MASP2
Caption: to immune systems, as the 10 most statistically significant annotations are listed in Table **3**  Additional file 3supplementary_data.xls, 3406K  Click here for file
Genes (127): ABCA2, ADGRG2, ALK, ANGPTL4, ANKRD22, ARPC3, ATCAY, ATP1A1, ATP1B1, ATP1B3, ATP5F1D, BAZ1A, BCL2A1, BCL2L11, BEX2, BRCA1, CABP1, CARD8, CCDC62, CD47, CKB, CNPY2, CRHBP, CSTF2T, DAPK1, DDX4, DEFB125, DHX35, DKC1, DNER, DNMT3A, DPP7, DTX4, DUSP22, EDN1, ELL2, FCRLA, FGF7, FOXA1, GCLM, GLS, GNG10, GNLY, GPR25, GPT2, GSDME, GSTM3, HES6, IGF2BP1, IKBKE, IL38, INSIG1, ITGA7, KCNK2, KCNMB1, LY6E, MAGEA3, MCFD2, METRNL, MID1, MSMB, MT1A, MT1E, NAA16, NAP1L2, NR2E1, NTSR2, OPHN1, OR2T2, ORMDL3, OSR2, PALM, PEX3, PF4, PGAP4, PHIP, PHYHIP, POU5F1, PPP1R13L, PRH2, PROCA1, PRSS50, PTMA, PXDN, RAB3D, RALGDS, RAP2A, RGS4, RIF1, RPGRIP1, RPS6KC1, RPS8, RUVBL1, RYR2, S100A10, SCIN, SCML1, SH3YL1, SHC3, SIAH2, SIX5, SLC39A6, SLC7A4, SMPD2, SNRPA1, SOX11, SPEG, SYNE2, SYTL3, TBCE, TCEAL7, TLR7, TMEM120A, TMEM14B, TNFSF18, TOPBP1, TRAF3IP3, TSPYL5, TUFM, TXNL4B, UTP20, VASP, VAV1, VBP1, VWC2, WNT10B, ZP2

Column: 1471-2164-14-110-S3.xls-Contextual_Gene_Set_Ref_Can-ASE-1
Caption: to immune systems, as the 10 most statistically significant annotations are listed in Table **3**  Additional file 3supplementary_data.xls, 3406K  Click here for file
Genes (120): ACSBG1, AHSA1, AKAP1, AKAP4, AMHR2, APP, ARPC1B, ASCL2, ATAD2, BASP1, BCL10, BDNF, BLOC1S1, C6orf62, CACNA1B, CAMK2B, CAPN3, CBFA2T3, CCNA2, CCNB3, CCNT1, CD247, CD47, CFAP43, CLDN18, CLN3, CRYGD, CTRB1, CXCR6, DNALI1, DOK6, DPP6, EIF2AK3, EIF4ENIF1, EPRS1, EXD2, FA2H, FAABTP, FERMT3, FGB, FTL, GFOD1, GIMAP1, GNB5, GTF3C4, H3C14, H4C7, HAVCR2, HIPK2, HPX, HSD17B11, HSPA13, HSPB3, IVL, KCNJ13, KCNMB1, KCNQ1, LDLR, LEF1, MAGEA3, MAGEC1, MASP2, MED13, MGST1, MTDH, MYL10, NBEA, NTN4, OR10K1, OR2T2, ORMDL2, PHF8, PIM1, PKM, PLCE1, PLCZ1, PMEL, PPIL6, PSKH1, PTTG1, PXMP2, PYCR2, QTRT2, RAB39B, RAD50, RBM24, RBPJL, RIF1, RNF17, RPTOR, SCG3, SENP2, SLC5A10, SLC66A3, SOSTDC1, SOX11, SPEG, SPINK7, SRRM1, SS18L1, SSBP1, ST6GALNAC2, STX1A, TCAP, TFF1, TMED5, TMPRSS11D, TMSB10, TMTC1, TNFAIP1, TNFRSF17, TUFM, UBE2F, UCN3, WDFY2, ZDHHC22, ZFP1, ZFYVE19, ZNF184, ZNF462

Column: 1471-2164-14-110-S3.xls-Contextual_Gene_Set_Ref_Can-A_23_P93190
Caption: to immune systems, as the 10 most statistically significant annotations are listed in Table **3**  Additional file 3supplementary_data.xls, 3406K  Click here for file
Genes (125): ACYP2, ADAMTS14, AGMAT, AHCTF1, AHCY, AKT2, APOBEC3G, ARHGAP6, ART5, B4GALT6, BEX2, BTN2A2, CACNA1B, CAPN3, CAPN6, CASP3, CDKN3, CGB1, CHKA, CIMIP1, CKAP2, CMPK1, CNTN5, COL13A1, CPS1, CRYZ, CST9L, DHX30, DLG4, DMGDH, DNALI1, DTX3, EHBP1L1, EHD1, ENG, ENTREP1, FGD1, FNBP4, FRMPD2, FUT3, GLIPR1, GNB5, HLA-A, HLA-DMA, HMGN3, IFITM1, IL13RA2, IL17D, ISG20, KCNG1, KIR2DL2, KLHL2, KLHL8, KRTAP4-12, LCE1E, LIMD1, MGLL, MRGPRF, MRPS22, NCOA5, NF2, NFXL1, NPLOC4, NPTX2, NRXN3, NSUN2, OPN1LW, ORC6, PARP11, PCSK5, PDCD4, PDZRN3, PHF8, PLA2G10, PLA2G4A, PLAAT2, PLB1, POLR1G, POU6F1, PPP6R3, PSMB8, PSMD14, PTH2R, PYCR3, QPRT, RAC2, REEP6, RGS10, RHOV, RPL31, SAA4, SATB1, SEC31B, SEMA6A, SERPINC1, SLAMF8, SLC26A3, SLC6A2, SNRPE, SNX3, SOX14, STEAP2, STK26, TCF7L1, TDG, TMPO, TNFRSF12A, TNNI3, TOM1L2, TRIB2, TSPAN5, TTN, TXNDC2, UBA5, UCN2, UGGT2, UMOD, UPF3B, USH1C, WDR19, XAGE2, ZCCHC10, ZNF112, ZNF268, ZZZ3

Column: 1471-2164-14-110-S3.xls-Contextual_Gene_Set_Ref_Can-LRG1
Caption: to immune systems, as the 10 most statistically significant annotations are listed in Table **3**  Additional file 3supplementary_data.xls, 3406K  Click here for file
Genes (120): AASDHPPT, ABCA8, ACTR1A, AMELY, ARL8B, BATF, BCKDK, BRCA1, BRD4, C1R, CA8, CALB1, CASP8AP2, CBFA2T3, CELF2, CLCA4, CLEC14A, COXFA4, CPA6, CPT1B, CSPG4, DCD, DENND4B, DIDO1, DMRT2, DNAJB6, DOCK10, DYNC1I1, EDDM3A, EGR4, EIF2AK3, ENO1, ETNK1, EYA2, FAS, FERMT1, FUBP1, GABARAPL2, GABRB3, GATB, GKN1, GPR156, GRP, HAPLN4, HDAC9, HEYL, HOXD10, IGF2BP1, IGLL1, IL26, IL3RA, IRF2BP2, ITGA8, ITPKA, KAT5, KCNQ2, KLF4, KRT26, LDB1, LDHD, LMO2, MATN2, MBIP, MCUR1, MRPS11, MT1G, MYO6, NIPSNAP3A, NKAIN4, NME4, PALMD, PDS5A, PDXP, PEX10, PHF8, PIBF1, PLA2G4A, PLK3, PLXNA2, PMCH, PRKAR1A, PRKG2, PSMD1, PTN, PTPN13, RCC1L, RGS17, RIMS3, RIN3, RINT1, SASH1, SCGB2A2, SCRIB, SERPINB9, SI, SLC25A23, SLC39A6, SLC9D1, SNX13, SORBS3, SPACA3, SUPT7L, SYT13, TAS2R38, TCEAL4, TRIM36, TRIM40, TRIM6, UCMA, UGCG, UIMC1, USH2A, UTP6, ZCCHC12, ZMAT3, ZNF224, ZNF268, ZNF550, ZNF567, ZZZ3

Column: 1471-2164-14-110-S3.xls-Contextual_Gene_Set_Ref_Can-CACNA1B
Caption: to immune systems, as the 10 most statistically significant annotations are listed in Table **3**  Additional file 3supplementary_data.xls, 3406K  Click here for file
Genes (121): ACTR2, AGRP, ARHGAP10, ARHGEF6, ARL6IP5, ARMCX6, ASXL1, AURKA, AVPR1A, BRCA1, C10orf95, CA2, CA6, CACNA1B, CALM2, CCL26, CCL7, CDC6, CEBPZ, CNR1, COPS2, CST4, CTRL, CYP20A1, CYP2C8, DAPK3, DDX5, DHX9, DMRT2, DTWD1, EID1, ELK1, ENPP7, FBXL4, FCGR3A, FGF2, FLT3LG, FOSB, FUS, FZD10, GATA5, GK2, GNA11, GPX4, GRWD1, GTF2IRD2, HDAC11, HECW1, HLA-B, IGF2BP1, IGF2R, ITCH, JTB, KCNAB3, KCNN1, KIAA1549, KRT20, KRT3, LCK, LEMD3, LIMS2, LRP10, MAGEA3, MB, MFAP3L, MT1A, MYADM, MYBPC2, NARS1, NDUFA5, NKX6-1, NPBWR2, PARP15, PDIA4, PDZK1, PHACTR3, PKMYT1, PLCZ1, PMEL, PMEPA1, PPFIA2, PPM1D, PRRG2, PSMC6, PTPN3, PTRH1, PUM3, PXMP2, RAB3C, RASGRP2, RASSF2, RFX2, RGS13, RHOH, RPL18A, RPL27, S100A7, SCMH1, SHPRH, SKIC3, SLC13A5, SLC1A1, SLC6A11, SMIM8, SOX17, SPACA3, SPINT2, SPRR2B, SRSF5, STAB1, STX1A, SYNC, SYNPO2L, TBX3, TLE4, TMEM45A, TSPAN8, TTLL1, UPK1B, VEZT, ZDHHC7

Column: 1471-2164-14-110-S3.xls-Contextual_Gene_Set_Ref_Can-A_23_P73820
Caption: to immune systems, as the 10 most statistically significant annotations are listed in Table **3**  Additional file 3supplementary_data.xls, 3406K  Click here for file
Genes (120): ACSBG1, ACYP2, ARPP19, BAZ1A, BIRC6, BRCA1, CACNA1B, CAPN11, CARTPT, CCDC198, CDH6, CHRNA10, CLK1, CLK3, CNR1, COL13A1, COL4A6, CRTAC1, CUL1, CUL5, CYFIP2, CYP1B1, DACH1, DAPK3, DGKE, DMP1, DTWD1, DUOX1, EGFL7, FA2H, FAM78A, FANCA, FBXL7, FOXA1, FZD7, GDF2, GNG11, GPR17, GRIK2, H2AC14, H3C4, HTRA1, ICAM2, IL18, IPO11, IRF2BP1, ITPRID2, KCNK17, KLK2, LGR5, LIMS1, LMO2, LOXL2, LRCH3, LRRK1, MAGEA3, MGAT4B, MIB1, MOCOS, MUC1, MYBL1, N4BP2L1, NAPSA, NAV2, NELFB, NT5DC1, NUDCD1, ORMDL1, OTUD7B, PAX3, PCNX3, PDGFRB, PDZRN4, PFN2, PLAAT2, PLCXD1, PLS1, POLE3, PRDX1, PRKCH, PRPS1L1, PRSS33, PSMD1, QDPR, QPRT, RAB25, RAB27A, RALGPS1, RASA2, RBM6, RCBTB1, RHPN1, RPS27L, RUSC1, SAA4, SEC23A, SKIC3, SKIC8, SLC1A3, SLC26A8, SLC44A1, SLC6A8, SNCG, SPECC1, SYTL1, TARDBP, TGM7, TKT, TNFAIP6, TRA2B, UBXN4, UCN2, UXT, VKORC1L1, WDR44, ZFP42, ZFP82, ZNF7, ZP2, ZSCAN10

Column: 1471-2164-14-110-S3.xls-Contextual_Gene_Set_Ref_Can-CPN2
Caption: to immune systems, as the 10 most statistically significant annotations are listed in Table **3**  Additional file 3supplementary_data.xls, 3406K  Click here for file
Genes (118): ACTR3, ACYP1, AGRP, ALOX15B, AP2A1, ATP5MC3, ATP5MG, BAD, BMP2, BRI3, C1QB, C1R, CA12, CA8, CBX7, CDKN1C, CILP, CLOCK, CNTNAP2, CPNE5, CPS1, CSF2, CSPG4, CST5, DBH, DEDD2, DTWD1, DYNC2I2, EBPL, EED, EIF3J, EMID1, ETS1, FBXO11, GAPDH, GDF2, GDPD2, GFOD1, GLT6D1, GSTM3, H2AZ2, H2BC1, H3-3B, HLA-F, HMGCS2, HOXD12, HOXD3, ID2, ITGA7, KCNJ5, KLK11, KNL1, LCE1C, LCE2C, LMCD1, LMO2, LOXL2, MELK, METTL27, MGAT4A, MIA2, MRPS25, MT1X, MTCH2, MTDH, MYO10, MYOM3, NAA16, NKX6-1, NLRP1, NPHS2, NR1I2, NR3C1, NUCKS1, PCDH11X, PDCL2, PDE7B, PLGLB1, PLXDC1, PPP2R3B, PYCARD, RAB34, RBPJL, RGS13, RGS20, RPL23, SAA4, SCN10A, SERP1, SFRP5, SIGLEC11, SLC10A1, SLC24A3, SLC35G5, SLC6A11, SMARCA5, SMPDL3A, SMR3B, SNTG2, SP110, SRCAP, STMN1, SVIL, SYNDIG1, TAF1A, TES, TNFRSF14, TP53I3, TSPAN3, TSPO, TXNL4B, UBA7, WDHD1, WDR18, ZBED1, ZKSCAN8, ZNF385B, ZNF497

Column: 1471-2164-14-110-S3.xls-Contextual_Gene_Set_Ref_Can-MMP16
Caption: to immune systems, as the 10 most statistically significant annotations are listed in Table **3**  Additional file 3supplementary_data.xls, 3406K  Click here for file
Genes (127): ABHD2, ACTC1, ADAMTS14, AKT2, ARL4A, ART5, ATP5F1A, ATP8B3, BECN1, BEST1, BRCA1, C7orf33, CACNA1B, CBR4, CCNC, CD38, CD70, CD9, CDK7, CELF4, CEND1, CLEC4M, CLIP2, COPB2, COXFA4, CPEB4, CPNE5, CXCL2, CYP51A1, CYTH3, DAPK3, DCAF11, DDIT4, DEF6, DUSP21, DUX1, EMILIN2, EPHB1, EPN3, FANCA, FDX1, FRG1, FRMPD4, FUNDC2, FUT3, GBP1, GPER1, GRID2, GRM8, GSC2, HAT1, HIF3A, IFI30, IL2, INPP4B, ISG20, ITGA4, KCTD13, KRT3, LACRT, LAPTM5, LMO2, LRP10, LRRN4, LY6E, MAGEA3, MAL2, MAPK14, MEX3C, MIB1, MIEF2, NDN, NPBWR1, NPHS1, NR4A1, OR10H3, PAF1, PAFAH2, PAICS, PECAM1, PGAP3, PGC, PIBF1, PLCE1, PNOC, PNRC1, PODN, PRADC1, PRPF40A, PTOV1, RAPGEF2, RGS7BP, RHOH, RIT2, RORA, RPS7, RTCA, SELENOI, SLC10A4, SLC25A13, SLC25A25, SLC6A8, SRC, ST8SIA2, SUCNR1, SYT13, TADA3, TARDBP, TAS2R60, TEX13A, TFRC, TMOD2, TNXB, TP53TG3, TPSAB1, TTC29, TTYH1, TULP4, USH2A, USP3, VDAC3, WDR5B, WFDC10A, ZMYM5, ZNF175, ZNF302, ZZZ3

Column: 1471-2164-14-110-S3.xls-Contextual_Gene_Set_Ref_Can-UCN3
Caption: to immune systems, as the 10 most statistically significant annotations are listed in Table **3**  Additional file 3supplementary_data.xls, 3406K  Click here for file
Genes (119): ABCA13, ABCC8, ANXA2, ARHGAP4, ATF4, ATP7A, BAP1, CCDC191, CCNB1, CCNT2, CD248, CDCA5, CER1, CHSY1, CIART, CNIH4, CPNE2, CPS1, CRIPTO, CYP26B1, CYTH3, CYTIP, DHCR24, DKC1, DMTF1, DNAJB6, DSP, DTWD1, DYNLRB2, EFCAB11, EIF5B, ELMO3, ENOSF1, FAM9C, FHL1, FKBP1C, FLRT2, FOXO1, GDPD2, GFOD1, GJE1, GUCY2C, HEYL, HLA-C, HLA-DQB1, HPRT1, HSPA13, HSPB9, IFIT3, IFNA14, IL17B, IL3RA, ITGAE, ITPKB, JPT2, JUP, KCND1, KCNT2, LILRB5, LMX1B, LTV1, MAGEA3, MAST1, MCAM, MFAP2, MGARP, MGAT1, MICAL2, MRTFA, MRTFB, MSMB, MSN, MT2A, MUC7, NAP1L5, NPM2, OAZ3, OIP5, OR4C46, PABPC4, PCK2, PDIA6, PFDN2, PLA2G2F, PLA2G4A, PLCD4, PLK3, PLP2, POLR2F, POP5, PPP2R3B, PRH2, RHOB, RHOH, RPS3A, RYK, SCFD1, SERGEF, SLC35D1, SLC41A2, SLC44A2, SLN, SMC6, SNRPA1, SPPL2B, SRSF7, SSBP3, SSX7, STUB1, STX7, TACSTD2, TFRC, TGM4, TMC3, TMEM14B, TRIM41, XRCC6, ZDHHC22, ZNF586

Column: 1471-2164-14-110-S3.xls-Contextual_Gene_Set_Ref_Can-KCNH4
Caption: to immune systems, as the 10 most statistically significant annotations are listed in Table **3**  Additional file 3supplementary_data.xls, 3406K  Click here for file
Genes (124): ADAM2, ADRA2A, ALG6, APOB, ARL11, ATCAY, ATP6V1H, BCKDK, BMPR1B, BRDT, BTG1, CACNA1B, CACNG6, CD3D, CDY1B, CEBPB, CIPC, CLK1, CLN8, CLPB, CNTNAP3, CPEB4, CPS1, CRYBA4, CUL1, CYC1, CYP26B1, CYP46A1, CYP4Z1, DACH1, DDAH2, DDI1, DENND5A, DERL3, DLX5, DMGDH, DNAI2, DTWD1, EBNA1BP2, ECI2, EIF4A2, EIF4B, ETS1, EXO1, F11R, FADS3, FAM9C, FAXDC2, FBP1, FBXO11, FCN2, GLI1, GNA13, GNB5, GPRC5A, HFE, HYDIN, KCNT2, KIAA0753, KRT27, LDLR, LSM8, MAP3K15, MCM3, MFSD12, MMP16, MRGBP, MRPL50, MTDH, MYEF2, NDST1, NDUFA2, NECTIN3, NFIA, NR1I2, ODR4, OR8G5, PAXBP1, PDE4DIP, PHF8, PHLDA2, PKM, PLAGL1, PLEKHA6, PLP2, PPIG, PRDM14, PRKAR1A, PRKCI, PRM3, PSAP, PTN, RBM8A, REEP6, RGS17, RINT1, SAA2, SAP30BP, SCAMP5, SCOC, SCRN1, SEC23A, SERP1, SERPINE2, SH3RF2, SKIC3, SLC28A3, SLC36A2, SPP2, TAF1L, TAFA5, TBX3, TMSB4X, TNFRSF14, TRPM8, TSPAN7, UBL7, WDHD1, WNT3A, YWHAB, ZCCHC14, ZEB2, ZNF497, ZNF518A

Column: 1471-2164-14-110-S3.xls-Contextual_Gene_Set_Ref_Can-MGC27345
Caption: to immune systems, as the 10 most statistically significant annotations are listed in Table **3**  Additional file 3supplementary_data.xls, 3406K  Click here for file
Genes (116): ABI3BP, ACVR1, ADAMTSL4, ADGRG4, ANXA13, APBB1IP, APOM, APP, ASNS, ATP6V1H, BST2, BTG3, CAVIN3, CGB1, CHMP5, CLEC12A, CNOT12, COL13A1, COX4I1, COX5B, CPS1, CPXM1, CREB3L1, CRNKL1, CTTN, CYP2C19, DPYSL4, ECD, EDDM3A, EEF1A1, ENPP6, EXO1, FGFR3, FLT3LG, FXYD5, GCLM, GCM2, GLIPR1, GPR101, GTF2H2, HNF1A, HOXC8, HOXD1, IL27, IL36RN, IRF2BP1, KLK7, LAMP1, LARP4B, LDB1, LDHC, LMO2, LMX1B, LRP6, MAGEA4, MED4, MOXD1, MPP3, MPPED1, MRPL27, MS4A4A, MTDH, MUC6, MYBPH, NACA, NUDCD1, OPLAH, OR10AD1, PAX6, PCOLCE, PDCL, PDLIM7, PHF20, PIGR, PITPNC1, PITPNM3, PLEKHO2, PRSS38, PTTG1, RAPGEF2, RAPGEF6, RBM4, RCBTB1, RHOH, RNF32, RNF39, RPL21, RWDD3, SDCBP, SGCD, SGK1, SLC1A3, SLC25A31, SLPI, SMAD2, SNAP91, SNRPA1, SNTG1, SOX2, SOX8, SPAAR, SPCS1, SRD5A2, SRSF3, SSR2, SUPT4H1, TFF1, TJAP1, TSPYL5, TXNDC17, WDHD1, YARS1, ZNF365, ZNF486, ZNF560, ZZZ3

Column: 1471-2164-14-110-S3.xls-Contextual_Gene_Set_Ref_Can-A_23_P119407
Caption: to immune systems, as the 10 most statistically significant annotations are listed in Table **3**  Additional file 3supplementary_data.xls, 3406K  Click here for file
Genes (110): ABI3BP, AP2A1, AP2M1, API5, APOL3, ATCAY, ATG4C, AVPR1A, B4GALNT2, C2orf15, CA6, CACNG2, CALN1, CAPRIN2, CBR3, CD3D, CD47, CDH18, CEP43, CKS2, CLIP4, CMTM6, CNIH3, COXFA4L3, CPT1C, CSN3, CTPS1, CYP2B6, DAP3, DIDO1, DLX3, EEF1B2, EFNB1, EIF4G2, EPS8L2, EPSTI1, EXO1, EXOSC3, EXPH5, FAM50A, FBXO24, FMR1, FZD5, GADD45B, GCLM, GLA, GNAI1, GSDMA, HIVEP2, HNRNPR, HOXB5, HOXC11, HR, HSD17B12, HTR1A, HTRA3, IFT74, IL31RA, INF2, INSM1, KCNN2, KNTC1, LCN15, LMO2, LRRC8B, LRRK1, MAGI1, ME2, MRPL1, MT1H, MYH7, ODR4, OLFM3, OSM, PARP16, PCDH17, PDLIM2, PDPN, PEX5, PHACTR3, PRRC2B, PRSS1, RAB33A, RAB34, RASGRP2, RHOH, RPL36, SAA4, SLC13A3, SLC35D4, SLC41A1, SPACA3, SPTB, STK24, TEKT1, TEX15, TMCC1, TMIGD3, TOR1AIP1, TP53I11, TRAK2, TRIM4, TTC16, UCN2, UCN3, WNT10B, YWHAH, ZNF567, ZNF675, ZZZ3

Column: 1471-2164-14-110-S3.xls-Contextual_Gene_Set_Ref_Can-SRCAP
Caption: to immune systems, as the 10 most statistically significant annotations are listed in Table **3**  Additional file 3supplementary_data.xls, 3406K  Click here for file
Genes (111): ABCA5, ADARB2, ADCY6, AGXT2, AKR1B1, APBB1IP, B3GNT7, BCAR1, BHMT2, CAPS2, CDKL5, CEP83, CIAO2B, CLASRP, CLDN23, CLIP2, CPS1, CRISP1, CXCL8, DCLK3, DHX9, DNAJC15, EIF2AK2, ELF5, ELMO3, EMID1, ETNPPL, EYA1, FEM1A, FGD3, FUBP1, GAL, GAP43, GARIN5B, GBA2, GIGYF1, GKN2, GLYATL2, GNAS, GNG3, GNL3, HAND2, HERC3, IARS1, IFRD1, IGDCC3, ITPR3, JARID2, LGALS12, LMO2, MAGEA3, MAT1A, MOCOS, MRPL30, MTDH, NDN, NFIX, NUP54, ODR4, OPLAH, OR10K1, OVOL1, OXR1, PAK4, PCBP3, PKMYT1, PLA2G4A, POLE3, PPP1R3C, PRB3, PRKDC, PROX1, PRSS50, PTGS1, PUM2, RABL3, RBPJL, RFC2, RGS10, RHPN1, RIN3, RMND1, RPS15A, RTN4R, S1PR2, SCARB1, SCRT1, SGK1, SH3BGRL, SIPA1L2, SLC18A3, SLIRP, SMARCAD1, SNX15, SPANXB1, SPEG, SPINT2, ST8SIA1, SV2B, TBC1D16, TNFRSF11B, TP53BP1, TRIM2, TSPYL2, VASP, VCX2, WBP2, ZNF268, ZNF304, ZNF524, ZSCAN10

Column: 1471-2164-14-110-S3.xls-Contextual_Gene_Set_Ref_Can-FLJ14768
Caption: to immune systems, as the 10 most statistically significant annotations are listed in Table **3**  Additional file 3supplementary_data.xls, 3406K  Click here for file
Genes (110): ABLIM2, ACHE, ACTG1, ADAMTS18, ADGRL1, ANXA13, APH1B, ASZ1, BBS2, BORCS7, BRWD3, C5orf15, CA8, CALB2, CAPN2, CBLN2, CCDC183, CCL1, CCR2, CDC42SE1, CDKN3, CELF5, CEP15, CEP43, CHKA, CHMP2A, CHORDC1, CNOT4, COL13A1, CPS1, CYP7B1, DENND2A, DHX9, DNAI2, EPM2AIP1, ERAP2, FANCA, FLT3LG, FOXJ1, GAPDH, GNLY, GPR183, GRIN1, GTF2IRD2, HECW1, HLA-DPB1, HLA-DQA1, HSD17B12, IL13RA2, IL17RD, INF2, INPP5J, ITGA11, JKAMP, KCNK1, KCNK17, LCN1, LMLN, MAGEA3, MAP1A, MAP3K20, MED1, MFRP, MMP23B, MPHOSPH10, MSN, MTRF1, MX1, MYO9B, NIPSNAP2, NME4, NRSN1, NUDCD2, PAFAH2, PAMR1, PCDH15, PCDHB6, PDCL2, PHB1, PLIN4, PRKAA1, PTPRB, RAPGEF2, RASSF3, RBL2, RBMXL2, RBP3, RGS12, RNF11, SETD4, SLC26A7, SLC37A2, SLCO2A1, SPCS3, SRGAP3, SRRM1, SRSF5, SSU72, ST6GAL1, STMN2, SULT1B1, TPP1, TRAF3, TTYH1, UQCC2, UST, WDHD1, WIPI1, ZNF268, ZWINT

Column: 1471-2164-14-110-S3.xls-Contextual_Gene_Set_Ref_Can-LOC146174
Caption: to immune systems, as the 10 most statistically significant annotations are listed in Table **3**  Additional file 3supplementary_data.xls, 3406K  Click here for file
Genes (108): ABCD3, ACOX2, AFM, AGTRAP, ANTXR2, ASTN2, BANF1, BCL2, BOD1L1, BRCA1, BTNL8, BUB3, CCL7, CD248, CDH6, CHST5, CNOT8, COL9A3, CPEB1, CPEB3, CSF2RB, CSRP2, DLX3, DMRT3, DTNBP1, DTWD1, EMID1, EXO1, FGF7, FGFR4, FMO2, FOSB, GADD45G, GAS2L1, GIMAP8, H1-1, H3-3B, H3C3, HILPDA, HLA-DQB2, HNF1A, HSPA13, IFT22, IFT74, IL24, INSL3, KCNQ5, KIAA1549, KLF1, KLF5, KRT12, LACRT, LMO2, LRRN4, LUC7L, MIB1, MOCOS, MSMB, MTDH, NANOG, NUP58, ODR4, OR2C1, PAK1IP1, PAX2, PCSK5, PDXP, PFDN5, PIGU, PLA2G2F, PLCXD1, PLPP1, PPEF2, PPIE, PPP2R1A, PPP2R3B, PPP2R3C, PRKAA2, PRKCI, PSMB3, PTPRJ, RAB11FIP4, RGS6, RHBDD2, RHBG, RINT1, RIT2, RPA3, SIRT4, SLC10A4, SMG1, SOX4, SPATA3, SPTAN1, SSX3, TAF2, TBC1D16, TNFRSF19, TPCN2, TRIM39, TSBP1, TTC13, U2AF2, UBE2E3, UQCR10, VSIG4, ZIC5, ZNF280B

Column: 1471-2164-14-110-S3.xls-Contextual_Gene_Set_Ref_Can-A_23_P255635
Caption: to immune systems, as the 10 most statistically significant annotations are listed in Table **3**  Additional file 3supplementary_data.xls, 3406K  Click here for file
Genes (108): ABR, ACOT2, ACTL6A, ADGRF1, AQP9, ARSL, ATAD2, ATP13A4, ATP1B1, ATP5MC3, BAAT, CA8, CACNB1, CALML6, CCNB3, CCT8, CDS2, CEACAM3, CHN1, CLEC4M, CNN3, COX5A, CRB3, CRYBA4, DACH1, DEFB126, DQX1, DTWD1, EIF1B, ELF5, FADD, FANCA, FSIP2, GABRG2, GHRL, GIMAP4, GIT2, GPD1, GSPT2, GTF3A, H4C2, HES6, HIPK2, HNRNPH2, HSD17B1, IDE, IFITM2, ITIH5, KCNC1, KCNJ12, KRT6C, LHFPL6, LMBR1, MATN1, MLLT3, MMP16, MRPS35, MTDH, NANOG, NIPSNAP1, NPBWR2, ODR4, OR10H3, OR2T5, OR7A5, P2RY2, PLSCR4, PMM2, PNKD, POLE3, PPP1R12B, PSMA4, PSTPIP2, PTPN5, RAB1A, RAB9B, RAC2, RECK, REEP4, RGSL1, RHOT2, RPGRIP1, RPL36A, RPS8, SDF2L1, SERP1, SLC18B1, SLC25A22, SLC25A37, SLC67A1, SNRK, SOD2, SOX1, SPPL2B, SPSB3, SRSF1, STMN1, TECR, TEX261, TNMD, TOB1, TPCN2, TSPAN3, USP18, VWC2, XAGE5, XK, ZNF23
